Paper: PMC11379948
Gene lists read by software from the paper's tables and supplementary files (Rummagene). Names were converted to human gene symbols, whatever the organism studied; row order is not kept.

Column: 41597_2024_3715_MOESM1_ESM.pdf-0-Unnamed_0
Genes (32): ACSS3 ANPEP BHLHE40 CCNL1 DUSP6 EGR2 EGR3 EPHX2 FGG FOSB GABRA5 GAMT HDC KLF4 KLHL15 MCL1 MIDEAS NFKBIZ NR4A1 NR4A2 NTS OTUD1 PER1 PER2 PGA5 RBMS3 SERPINE1 SLC2A4 SOCS3 TMEM52 UBASH3B WEE1

Column: 41597_2024_3715_MOESM1_ESM.pdf-0-Unnamed_2
Genes (51): ABCA6 ABHD11 AMOTL1 ANKRD22 ANTXR2 AOC2 CACNA1C CD68 CMAS COBLL1 DCN DEPP1 DNM3 EEIG2 EFEMP1 ERG FBXO32 FKBP5 FSHR GLDN H2BC21 HPCAL4 IRAK3 KLHL5 MFSD6 MICAL1 MVP NFATC4 NIBAN2 NR2F2 PCDH19 PDE4DIP PLCB1 PPM1H PTPRT PTX3 RAMP1 SEC14L2 SLC28A3 SLC6A6 SLC7A4 SMIM29 SSX2IP TAFA3 TMEM164 TMEM37 TNC TNFSF11 TPD52L1 UBXN8 WNT5A

Column: 41597_2024_3715_MOESM1_ESM.pdf-1-Unnamed_0
Genes (9): EPHX2 GABRA5 HDC MXRA5 PER1 PER2 PGA5 TMEM52 UBASH3B

Column: 41597_2024_3715_MOESM1_ESM.pdf-1-Unnamed_1
Genes (16): CACNA1C ERG FAM111B FBXO32 FSHR HPCAL4 ITPKB MICAL1 NFATC4 PPM1H PTPRT SMIM29 TAFA3 TPD52L1 UBXN8 WNT5A

Column: 41597_2024_3715_MOESM1_ESM.pdf-2-Unnamed_2; 41597_2024_3715_MOESM1_ESM.pdf-10-Unnamed_2
Genes (5): CBLB EPHB2 FBXO32 FN1 SHE

Column: 41597_2024_3715_MOESM1_ESM.pdf-2-Unnamed_3; 41597_2024_3715_MOESM1_ESM.pdf-10-Unnamed_3
Genes (19): ANPEP CCNL1 FGG FOSB GABRA5 H2BC21 KLF4 LTBP1 MRC2 MXRA5 NFKBIZ PER1 PER2 PGA5 PI16 PPP1R14C SERPINE1 TMEM52 WEE1

Column: 41597_2024_3715_MOESM1_ESM.pdf-2-Unnamed_4; 41597_2024_3715_MOESM1_ESM.pdf-10-Unnamed_4
Genes (5): ABCA1 EGR2 KLF6 MAP3K8 SLC2A4

Column: 41597_2024_3715_MOESM1_ESM.pdf-11-Unnamed_0
Genes (20): ANPEP BHLHE40 CCNL1 DUSP6 EGR3 FGG FOSB GAMT H2BC21 HDC KCNMA1 MAP3K8 NR4A1 NTS OTUD1 RARRES2 SIK1 SLC2A4 WEE1 ZC3H12A

Column: 41597_2024_3715_MOESM1_ESM.pdf-11-Unnamed_1
Genes (49): ABCB4 BAALC BOD1 BTRC BUB1B C15orf61 C5orf34 C6orf52 C7orf25 CABYR CALML4 CCNB2 CENPO CKS1B CNNM2 COG5 CPEB1 CUL5 DLGAP5 DLL3 ECT2 EPCAM ERMARD ESRP1 FAM228A GDAP1 GNPDA2 HJURP KIF23 MCM3 MXD1 NCAPH NEDD1 NLRP2 NUF2 OFD1 PAIP1 PROSER1 RAD51 RUNX1T1 SASS6 STAG3 SVIP SYCP2 TECTA THRB TNFSF13 UBE2Q2 ZFAND2A

Column: 41597_2024_3715_MOESM1_ESM.pdf-11-ANKH
Genes (64): ADAD1 ARMC1 AURKB BMP6 BTRC C15orf61 C6orf52 CCNB2 CCNB3 CCNP CD36 CENPE CENPO CFAP58 CPEB1 CUL5 DCDC2 DLL3 DNMT1 DTL ECT2 ELAVL2 ERMARD ESRP1 FAM220A FAM228A FANCM FBXW12 FGF14 GAB1 GDAP1 GINS2 GTSE1 HDAC9 HERC6 HJURP MCM3 NEDD1 NLRP11 NLRP2 NLRP5 NPM2 NUF2 OFD1 PCDH11X PECR PPP1R3D PRC1 PTN RNF38 S100A11 SERHL2 SMARCA2 SOHLH2 SYCP2 TAFA4 TECTA TSPO UNC13C USP44 WFDC2 ZCCHC2 ZFAND2A ZP3

Column: 41597_2024_3715_MOESM1_ESM.pdf-12-Unnamed_0
Genes (17): AURKC BTBD10 CENPO CPEB1 DNAH10 DNAJC9 DTL EBF1 ESRP1 NLRP2 OARD1 PATL2 SERPINB5 SKA3 TTK UNC13C ZP2

Column: 41597_2024_3715_MOESM4_ESM.xlsx-PRJNA200696-gene_name
Genes (348): ABCC5 ABL2 ACIN1 ACOT7 ACSM3 ACTA2 ADAMTS14 ADAMTSL4 ADCY3 ADD1 ADPRH AFTPH AHI1 AHNAK AK4 ALKBH8 AMHR2 ANAPC16 ANKRD10 ANKRD28 ANKRD42 ANXA2 ARF6 ARMH3 ARPC4-TTLL3 ASXL1 ATG13 ATG16L2 ATXN7 B9D1 BIRC6 BLTP1 BMPR1B BNIP2 BRD2 BTBD19 BTBD3 BTRC C1orf52 CAPG CAPN15 CBFA2T2 CCND3 CCNDBP1 CCNT1 CCNYL1 CD99 CDK19 CENATAC CEP63 CEP85 CLASRP CLCF1 CLCN3 CLDND1 CLEC16A CLK1 CNNM2 COG1 CREBZF CREM CRLF3 CRMP1 CSRNP2 CTBP2 CYB5D1 CYGB CYP19A1 CYRIB DAZAP2 DCAKD DCUN1D4 DDR1 DDX47 DDX5 DEDD2 DMKN DNAJC14 DOCK1 DPH1 DPYSL3 DST EFL1 EIF2AK3 EIF5 ELP1 EMP2 ENDOV ENOX2 EOLA1 EOLA2 EP400 EPC1 ERCC4 EVI5 EVL FAAP100 FAM13B FAM76B FBN1 FBXL12 FIP1L1 FLCN FNDC3A FNIP2 FOSB FOXP1 FYRD1 GK GLE1 GLYCTK GNPDA1 GPATCH2L GPR75 GREB1 GTF2IRD2B GTPBP1 GUK1 H3-7 HEMK1 HERC4 HEXD HIPK3 HMGA1 HNRNPH1 HNRNPU HSF2 HYI IDS IGF2 INPP5B IRS1 ITPR2 JMJD7 KCTD21 KDM2A KDM3A KDM6A KDM6B KHDC4 KIAA0232 KLHDC4 KMT5B KRR1 LCORL LIF LINGO2 LMNA LOC102724594 LPIN1 LPP LRP8 LRRC27 LRRFIP1 LSG1 LTBP4 LURAP1L LUZP1 MACF1 MAMDC4 MAP1A MAP3K15 MAP4K3 MBD4 MBNL1 MED17 METTL6 MGA MMP19 MMP24OS MRPS25 MRRF MSTO1 MVD MYH10 MYO6 NABP2 NBPF10 NBPF14 NBPF19 NBPF20 NBPF26 NBPF8 NBPF9 NCALD NCOA7 NDRG2 NDUFV3 NEDD4 NFE2L1 NFKB2 NINL NKTR NPHP3 NPIPA1 NPIPB12 NPIPB3 NPIPB5 NR1D1 NR2C2 NR4A1 NRBP2 NSD1 PABPC4 PAIP1 PAPSS2 PATZ1 PAXBP1 PBRM1 PCSK5 PDLIM4 PDP1 PEG3 PEMT PER1 PFKP PGAP2 PHC2 PHLDB1 PICALM PIGA PIK3R1 PITPNM1 PKM PKP4 PLK3 PML POLR2J2 POLR2J3 PPCS PPIE PPP1R12B PPP1R15B PPP3CB PPRC1 PRDM15 PRDM2 PRKCA PRPF3 PRPF38B PRPF40B PRRC2A PSME4 PTK2 PTPRE PWWP3A QTRT2 RAB11FIP3 RALGAPA1 RALGAPB RALGPS2 RASAL2 RBBP6 RBM15 RBM25 RBM33 RBM48 RCOR3 RELT RERE RGCC RIC1 RIMKLB RNH1 RPL21 RRBP1 RRN3 RRP12 RSRP1 RYR3 SDCCAG8 SEC14L1 SEC31A SEPTIN7 SLC12A5 SLC19A2 SLC25A25 SLC25A37 SLC28A3 SLC30A7 SLC7A8 SNAPC5 SORBS1 SORBS2 SOS1 SPIRE1 SPOCD1 SQSTM1 SREK1 ST7 STK40 SUCO SUPT3H TACC1 TANC1 TAX1BP1 TBC1D15 TCAIM TCTN3 TELO2 TERF1 THADA THAP2 THAP5 THBS3 THOC6 THRA TMEM198 TMEM41B TMEM64 TMEM87A TNFRSF12A TNKS TNRC6A TP53INP2 TPM2 TRAPPC9 TRIM3 TSC22D1 TTC23 TVP23A U2AF1L4 UBR2 UBTF UHRF2 USP21 WDR1 WIPF1 WTAP XBP1 YEATS2 YPEL5 ZBTB17 ZFC3H1 ZFX ZFYVE16 ZMYND8 ZNF212 ZNF226 ZNF384 ZNF468 ZNF518B ZNF558 ZNF559 ZNF626 ZNF638 ZNF655 ZZZ3

Column: 41597_2024_3715_MOESM4_ESM.xlsx-PRJNA216966-gene_name
Genes (1319): AARSD1 ABAT ABCA5 ABCA8 ABCC3 ABCD3 ABCD4 ABHD17A ABI1 ABI2 ABO ACAA1 ACADVL ACAN ACLY ACOT2 ACOT7 ACOT8 ACSF2 ACSL3 ACSM3 ACTG1 ACTL6A ACTN4 ADAM23 ADAR ADCY3 ADD1 ADGRL2 ADIPOR2 ADK ADRM1 AEBP2 AEN AGAP3 AHCYL1 AHNAK AIFM2 AIG1 AK6 AKAP11 AKAP8L AKAP9 AKR1A1 AKT1 ALDOC ALG13 ALG9 ALKBH6 AMFR AMOTL2 AMPD2 ANAPC13 ANAPC5 ANAPC7 ANKLE2 ANKRD10 ANKRD11 ANKRD17 ANKRD37 ANKRD9 ANKS1A ANKZF1 ANO8 ANXA11 ANXA2 AOPEP AP1G2 AP5Z1 APBB3 API5 APOA1 APOBEC3F APOO APP APTX AQP5 ARAP1 ARFGAP1 ARFGAP3 ARFIP2 ARFRP1 ARG2 ARHGEF1 ARHGEF4 ARHGEF6 ARID1B ARIH1 ARL16 ARL8A ARMC8 ARMCX3 ARMCX6 ARRDC1 ASAP3 ASH1L ASH2L ASPH ASPNAT ASXL1 ATAD3B ATF7 ATG13 ATG16L2 ATG4B ATP2C1 ATP6V0E2 ATP9B ATXN1L ATXN2 ATXN7 AUH AXIN1 AZIN1 B3GALNT1 BABAM2 BAG6 BBS2 BCCIP BCL2L12 BCLAF1 BDH2 BOD1 BOLA2-SMG1P6 BOLA3 BRAF BRAT1 BRD8 BSCL2 BTBD19 BTN2A1 BUB3 C12orf43 C12orf76 C19orf25 C1orf52 C2CD5 C6orf89 C8orf58 CAAP1 CADM1 CALCOCO1 CAMLG CARD11 CARD8 CARS2 CASK CASP3 CAST CBFB CBLB CBY1 CCDC107 CCDC14 CCDC159 CCDC57 CCDC74A CCDC82 CCDC9 CCDC91 CCN5 CCNL1 CCNL2 CCNT2 CD151 CD200 CD276 CD46 CD47 CDC27 CDC42SE2 CDIN1 CDK10 CDK11A CDK16 CDK17 CDK5RAP3 CEBPZOS CELF1 CENATAC CENPT CENPX CEP43 CEP57 CEP85 CFAP298 CFAP410 CFDP1 CHD2 CHD3 CHD4 CHKB CHL1 CHMP2A CHORDC1 CHPF2 CHRNE CHTF18 CHTF8 CHURC1 CIC CIRBP CIZ1 CLCC1 CLCN3 CLCN6 CLINT1 CLIP1 CLK1 CLK2 CLK4 CLSTN1 CMC4 CMIP CMTM7 CNBP CNDP2 CNN2 CNOT1 CNOT10 CNOT2 CNOT8 CNOT9 CNTROB COA8 COASY COG1 COG4 COL18A1 COQ4 CORO1C COX11 COX20 CPEB4 CPNE1 CPSF1 CPSF4 CRCP CREBBP CREBZF CREM CRYBG3 CSAD CSGALNACT1 CSNK1D CSNK1E CSNK1G3 CSNK2A1 CTBP1 CTBP2 CTC1 CTDP1 CTDSP1 CTH CTNS CTSK CTTN CUL4A CUL4B CUTA CYB5D1 CYP20A1 CYREN CYRIB CYTH1 D2HGDH DALRD3 DAP3 DCAF4 DCAF6 DCAF8 DCTN2 DDAH1 DDB2 DDX39A DDX54 DEDD DELE1 DENND2B DERPC DGKQ DGKZ DGLUCY DGUOK DHRS1 DHRS4 DHX34 DHX38 DIABLO DIDO1 DIS3 DLG1 DLG5 DMAC2 DMD DMPK DMTF1 DNAH1 DNAJC19 DNAJC4 DNAJC5 DNM1L DNM2 DNMT1 DOK4 DPH1 DPH7 DPM1 DPY19L3 DPYSL3 DRG2 DROSHA DTX3 DUS1L DUS3L DUT DYNC1LI2 DYNC2LI1 DYRK1B DYRK4 E2F6 EBP ECEL1 ECSIT EDC4 EFCAB14 EGR3 EHMT1 EIF2A EIF2AK1 EIF3E EIF4A2 EIF4E2 EIF4G1 EIF4G3 ELF2 ELF4 ELOB ELOC EMC6 EML3 EMP2 ENAH ENOSF1 ENTPD4 ENTPD6 ENTR1 EOLA1 EOLA2 EPB41L1 EPG5 EPN1 ERBIN ERCC1 ERCC6L2 ERF ERI3 ERLEC1 EVA1B EWSR1 EXOC1 EXOC7 EXOSC10 EXOSC2 EXOSC9 EXTL2 F3 FAAP100 FAM133B FAM13B FAM168A FAM177A1 FAM204A FAM76B FAM91A1 FANCA FANCL FASTK FASTKD2 FBRSL1 FBXL6 FBXO21 FBXO7 FBXW5 FCHSD1 FDPS FEM1C FEZ2 FHOD3 FIP1L1 FLRT2 FMR1 FNBP4 FNDC3B FOXP1 FSTL3 FTO FUBP1 FXR1 FXR2 G3BP1 GAA GAB2 GABARAPL1 GAK GALNT11 GATA4 GATA6 GBF1 GGA1 GGA3 GGT7 GIGYF1 GIGYF2 GIPC1 GIT2 GK GLIPR1 GLMP GLT8D1 GMNN GMPR2 GOLGA2 GOLGA8B GOLGB1 GOSR1 GPAT3 GPATCH2 GPR108 GPS2 GRAMD1B GREB1 GRIN2C GSDMD GSTM2 GTF2H2 GTF2IRD1 GTF3C5 GTPBP4 GUK1 GUSB HACL2 HAUS5 HAUS7 HCFC1R1 HDAC6 HDLBP HERC2 HEXD HGS HIPK3 HM13 HMGN5 HNRNPA1 HNRNPF HNRNPH1 HNRNPH3 HNRNPLL HOPX HP1BP3 HPS4 HS3ST3A1 HSD3B2 HSD3B7 HSF1 HSPBP1 HTRA2 HTT HUWE1 HYOU1 IARS1 IDUA IGSF11 IKBIP IKBKB IKBKG IL17RA IL17RC IMMT IMP4 IMPDH1 INO80B INO80E INPPL1 INTS11 INTS8 IP6K2 IQCB1 IREB2 IRF3 IRS1 ISOC2 IST1 ITGA5 ITGA6 ITGA7 ITGB1BP1 ITPA ITPR2 ITPRID2 IVNS1ABP JMJD8 JOSD2 KAT2A KAT5 KAT7 KCNH2 KCTD1 KCTD17 KDM2B KDM3A KDM5C KDM6B KIF22 KLC1 KLC4 KLHL2 KMT2E KMT5A KYAT1 KYAT3 L3HYPDH LAMTOR3 LANCL1 LAS1L LBR LDB1 LEMD2 LETMD1 LGALS8 LOC102724594 LPIN3 LRCH4 LRP8 LRRC14 LRRC24 LRRC42 LRRFIP2 LSM14A LSM14B LSR LSS LTAP1 LTBP4 LTBR LUC7L LUC7L2 LURAP1L LZTR1 LZTS2 MAD1L1 MADD MAGED4B MAMDC4 MAN2C1 MANBAL MAP3K12 MAP3K4 MAP4K4 MAP7D1 MAPK8IP3 MAPK9 MAPKAP1 MAPKBP1 MARCHF7 MASTL MAT2A MATCAP1 MBD1 MBD4 MBD6 MBNL1 MBNL2 MCAT MCM7 MCRIP1 MCRIP2 MCRS1 MDM2 ME1 ME3 MED24 MED4 MEF2A MEF2C MEF2D MEGF8 MEN1 METTL17 METTL25B METTL26 MFF MFSD12 MFSD8 MGAT1 MGRN1 MIB2 MIF4GD MIGA2 MIIP MINK1 MLX MMAB MMP24OS MNMIP1 MON1B MOSPD1 MOV10 MPDZ MPHOSPH8 MPI MPRIP MPST MRFAP1 MRI1 MRO MROH1 MRPL2 MRPL33 MRPL42 MRPL43 MRPL55 MRPL9 MRPS25 MRPS28 MRPS33 MRS2 MRTFA MSH6 MSL1 MST1 MSTO1 MTA1 MTA2 MTA3 MTARC2 MTCH2 MTCL1 MTERF4 MTHFD1L MTHFR MTMR2 MTSS2 MUS81 MXRA7 MYD88 MYEF2 MYL12A MYL6 MYO15B MYO1B MYO6 MYRF N4BP2L2 NAA38 NAA60 NAB1 NAB2 NAF1 NAGK NAP1L4 NASP NAT9 NAXD NBPF1 NBPF10 NBPF12 NBPF14 NBPF15 NBPF19 NBPF20 NBPF26 NBPF8 NCBP2 NCKAP5L NCOA7 NCOR1 NCOR2 NCSTN NDRG2 NDRG4 NDUFS5 NDUFV3 NECAP2 NFE2L1 NFIC NFU1 NFYA NGLY1 NIPBL NISCH NME4 NPEPL1 NPEPPS NPIPA1 NPIPA9 NPR2 NPRL3 NR1D1 NR2C1 NR4A2 NR5A1 NR5A2 NREP NRP1 NSG1 NSMCE2 NSMF NT5C3A NT5DC2 NUB1 NUBP1 NUBP2 NUDT22 NUDT4 NUMA1 NUMB NUP62 NUP85 NXF1 OBSL1 OCEL1 ODF2 OGT ORMDL1 ORMDL3 OSBP2 OSBPL1A OSBPL9 OSER1 OTOF OVCA2 OXA1L OXSR1 P4HA2 PABIR2 PABPC4 PACRGL PACS2 PAFAH1B3 PAIP1 PALM2AKAP2 PAM PAN2 PARL PARP11 PARP2 PARP6 PARP8 PARP9 PAXBP1 PAXX PCBP2 PCED1A PCGF5 PCID2 PCIF1 PCM1 PCMTD2 PCNT PCNX3 PCSK7 PDCD10 PDK1 PDLIM5 PDLIM7 PDP1 PEF1 PEG3 PEMT PER1 PEX26 PFDN1 PFKP PGAP2 PGR PHC2 PHF1 PHF11 PHF20L1 PHF21A PHKA2 PHLDB1 PHLDB2 PHRF1 PHYKPL PI4KB PIAS2 PIAS3 PICALM PICK1 PIDD1 PIGG PIH1D1 PIK3R1 PILRB PINX1 PIP4P1 PIP5K1A PKD1 PKIG PKM PLA2G5 PLA2G6 PLAGL1 PLCG1 PLD3 PLEKHA7 PLPP5 PLXNA3 PLXNB2 PMM2 PMPCA PNCK PNISR PNKP PNPLA4 PNRC1 POFUT2 POLD2 POLR1C POLR1G POLR2H POLR2J3 POLR3C PON2 PORCN PPA1 PPCS PPFIA1 PPFIBP1 PPHLN1 PPIL2 PPIL3 PPIP5K2 PPM1B PPP2R2D PPP2R5C PPP4R1 PPP6R2 PPRC1 PQBP1 PRAME PRKAR1A PRKAR1B PRKAR2A PRKAR2B PRMT2 PRPF3 PRPF38B PRPF39 PRPF40A PRPF40B PRR12 PRR13 PRR14 PRRC2B PRRC2C PRSS53 PRXL2A PSIP1 PSMC3IP PSME3IP1 PSMF1 PTCD3 PTDSS2 PTGR1 PTK2 PTPA PTPMT1 PTPRH PTPRN PUM2 PWWP3A PXDN PXK QKI QRICH1 QTRT1 R3HDM2 RAB11FIP5 RAB34 RAB9A RABEPK RABGEF1 RABGGTB RAD1 RAD51C RAD9A RALBP1 RALGDS RANBP1 RAP1B RAP1GDS1 RAPGEF2 RBBP6 RBBP8 RBCK1 RBFOX2 RBIS RBM10 RBM12 RBM14 RBM17 RBM18 RBM19 RBM23 RBM39 RBM4 RBM42 RBM4B RBM5 RBM6 RBMS1 RCC1 RCE1 RCL1 REC8 REPS1 RER1 RFNG RGPD1 RGPD8 RHBDD1 RHOT2 RIF1 RIMKLB RMC1 RNF111 RNF123 RNF214 RNF220 RNF41 RNF44 RNF8 RNFT1 RNH1 RPGR RPL10 RPL17 RPL17-C18orf32 RPL21 RPL26L1 RPL37 RPL41 RPLP0 RPS26 RPS6KB2 RPS9 RPSA RRAS2 RRBP1 RSAD1 RSRP1 RTEL1 RUFY3 RUNX1 RUSC1 RUSF1 RWDD1 SAFB SAP30BP SARNP SARS2 SAT1 SBF1 SCAF4 SCG5 SCML1 SDR39U1 SEC14L1 SEC16A SEC31A SECISBP2 SELENOO SELENOS SEMA3B SERBP1 SETD5 SETX SFPQ SFXN5 SGSM2 SGSM3 SH3GLB2 SH3YL1 SHC1 SHF SHFL SHISA5 SHKBP1 SIK3 SIN3A SIPA1L1 SIRT2 SIRT3 SIX5 SLC12A9 SLC15A3 SLC19A2 SLC22A17 SLC25A14 SLC25A26 SLC25A36 SLC25A39 SLC25A45 SLC26A6 SLC2A8 SLC33A2 SLC35A2 SLC35H1 SLC39A13 SLC41A1 SLC46A1 SLC4A3 SLC50A1 SLC5A6 SLC7A8 SLC8B1 SLC9B2 SLX9 SMAD3 SMAP1 SMARCA1 SMARCA4 SMARCC2 SMARCD3 SMG5 SMIM7 SMUG1 SMYD3 SNAPIN SNRNP70 SNRPG SNRPN SNUPN SNX10 SNX14 SNX21 SNX5 SON SORBS2 SORT1 SPAG9 SPATA20 SPATS2 SPG7 SPPL2B SPSB3 SPTAN1 SRA1 SREK1 SRPK2 SRR SRRM1 SRRM2 SRRT SRSF11 SRSF2 SRSF3 SRSF4 SRSF5 SRSF7 SSH3 ST3GAL2 STAC STARD4 STAT2 STAT3 STAT6 STK11IP STK25 STK36 STRADA STRN4 STUB1 STX16 STX4 SUGP2 SULF2 SUN1 SUN2 SUPT20H SUPT6H SUPT7L SVIL SYF2 SYNJ2 SYNPO SYTL4 SZRD1 SZT2 TACC1 TAF11 TAF15 TAF1C TAF9 TAFAZZIN TANC1 TANC2 TARS2 TBC1D17 TBC1D23 TBC1D7 TCEA2 TCEAL7 TCERG1 TCF25 TCIRG1 TCOF1 TELO2 TENT2 TERF1 TFB1M TFE3 THBS3 THOC2 THOC6 THRA THYN1 TIA1 TINF2 TJAP1 TJP1 TLE3 TM2D3 TM7SF2 TMBIM6 TMEM11 TMEM132A TMEM134 TMEM141 TMEM161B TMEM164 TMEM170A TMEM176A TMEM176B TMEM184B TMEM200A TMEM205 TMEM208 TMEM218 TMEM222 TMEM234 TMEM25 TMEM263 TMEM39A TMEM41A TMEM41B TMEM63B TMEM87A TMEM97 TMUB2 TMX2 TNFAIP3 TNKS TNNT1 TNRC18 TNRC6A TOMM34 TOP3B TP53BP1 TP53BP2 TP53I13 TPD52L2 TPI1 TPM2 TPP2 TPST1 TRA2A TRABD2A TRAM2 TRAPPC14 TRAPPC5 TRAPPC6A TREX2 TRIB2 TRIM11 TRIM25 TRIM37 TRIM41 TRIOBP TRIP10 TRIP12 TRMU TRO TRPC1 TRPT1 TSC2 TSEN15 TSPYL2 TSTD1 TTC14 TTC3 TTC8 TTLL3 TTYH3 TUBGCP6 TUG1 TVP23A TXNL4A TYK2 U2AF1 U2AF1L4 U2SURP UAP1 UBA1 UBA52 UBA7 UBALD1 UBAP2L UBE2G2 UBP1 UBR3 UBR4 UBTF UBXN11 UBXN8 UCHL1 UCHL3 UCHL5 UCKL1 UFM1 UGP2 UHRF2 ULK1 URB1 USF1 USP15 USP16 USP19 USP21 USP4 USP8 USPL1 UTP20 VAMP3 VCF1 VEZT VGLL4 VMP1 VPS13C VPS16 VPS29 WASF1 WBP1 WDFY2 WDR11 WDR20 WDR45B WDR55 WDR6 WDR83 WDR90 WDR91 WHRN WIPI2 WIZ WRAP73 WTAP XPO7 XPOT XRCC1 XRCC3 YAF2 YIPF1 YIPF3 YJU2B YTHDF3 YWHAZ YY1AP1 ZBED11 ZBTB17 ZBTB4 ZC3H11A ZC3H14 ZC3H18 ZDHHC6 ZFAND1 ZFAND2B ZFAND6 ZFC3H1 ZFP91 ZFR ZFX ZFYVE21 ZGPAT ZIM2 ZKSCAN5 ZMIZ2 ZMYND11 ZMYND19 ZNF207 ZNF263 ZNF266 ZNF316 ZNF331 ZNF358 ZNF384 ZNF410 ZNF444 ZNF446 ZNF451 ZNF562 ZNF580 ZNF598 ZNF655 ZNF664 ZNF7 ZNF783 ZNF83 ZNF839 ZNF841 ZNF846 ZNHIT3 ZNRD2 ZSCAN18 ZSWIM8 ZZZ3

Column: 41597_2024_3715_MOESM4_ESM.xlsx-PRJNA649934-gene_name
Genes (869): AAAS AAGAB ABCC5 ABCF2-H2BK1 ABHD12 ABHD2 ABHD3 ABI1 ACAA2 ACE2 ACIN1 ACOT8 ACOT9 ACSS3 ADA ADAMTS9 ADD3 ADK ADPGK AFF1 AIG1 AIP AK4 AK6 AKAP19 AKR1A1 AKT2 ALDOA ALG11 ALG13 ALG2 ALG3 AMOTL1 ANAPC10 ANGEL2 ANKRD10 ANO6 AP2B1 AP2M1 AP3B1 APLP2 APOC1 APOO APPL2 APTX ARB2A ARF1 ARHGAP10 ARHGAP12 ARHGAP17 ARHGAP21 ARHGAP24 ARHGAP6 ARHGEF7 ARL13B ARL5A ARMC8 ASCC3 ASH2L ASPH ATF2 ATG5 ATG7 ATP2B1 ATP2B4 ATP5F1B ATP6V1H ATR ATRAID AVEN AZI2 AZIN1 B3GALNT1 B3GALNT2 B4GALT4 BAG4 BAZ1A BAZ1B BCAS3 BCL2L12 BCLAF1 BDNF BIRC2 BMAL1 BMPR1B BOLA2-SMG1P6 BORCS5 BPNT1 BRD8 BRI3 BTBD10 BZW1 C11orf24 C15orf40 C1orf21 C1orf50 C1orf53 C2orf76 C8orf76 C9orf85 CACNA2D1 CACYBP CADM1 CAPRIN2 CARD8 CARMIL1 CASP3 CASP8 CAST CAVIN3 CBR4 CCAR1 CCDC66 CCDC77 CCDC88A CCDC91 CCNB1IP1 CCND2 CCNDBP1 CCNK CCNL1 CCNL2 CCNT2 CCSER2 CD320 CD47 CD55 CD59 CDC16 CDC27 CDC42BPA CDCA7L CDKAL1 CEBPZOS CENPS CEP120 CEP63 CEP70 CEP83 CFAP210 CFDP1 CHAMP1 CHCHD6 CHCHD7 CHMP3 CHURC1-FNTB CKLF CKLF-CMTM1 CLCN3 CLDN12 CLINT1 CLK1 CMAS CMC1 CMC4 CMIP CMKLR2 CNOT1 CNOT8 COA1 COBLL1 COG5 COL4A2 COMMD10 COMMD9 COPS4 COX20 CPQ CPSF2 CPVL CRADD CREM CRYZ CSDE1 CSGALNACT1 CSNK1A1 CSPP1 CSTF1 CSTF3 CTBP2 CTBS CTNNB1 CTNND1 CTSB CTSC CUL1 CUL4A CUX1 CYLD CYRIB DAW1 DCUN1D4 DDX10 DEDD DESI1 DESI2 DGUOK DHRS12 DHRSX DISP1 DMAC2L DMD DMKN DMTF1 DNAAF2 DNAJC19 DNAJC2 DNM3 DNMT1 DOK5 DOP1A DPH3 DPH6 DPM1 DPY19L4 DROSHA DTYMK DUSP12 DYM DYNC1I2 ECHDC1 ECT2 EEF1A1 EEF1AKMT1 EFCAB14 EHBP1 EIF2AK2 EIF4A2 EIPR1 ELL2 ELOC ELOVL1 ELOVL6 ELP1 ELP4 EMC6 ENAH ENO1 EOLA1 EPB41L2 EPC1 EPSTI1 ERC1 ERGIC1 ERLEC1 ERMARD ESCO2 ETFDH EXOC2 EXOSC1 EXOSC9 EXT1 FAM114A2 FAM117A FAM161A FAM174C FAM204A FAM228B FAR1 FARS2 FASTKD1 FBLN5 FBXO3 FBXO32 FBXW11 FDFT1 FERMT2 FEZ2 FGF12 FGFR1OP2 FHIT FHOD3 FIP1L1 FKBP14 FLAD1 FLVCR2 FNDC3B FNTB FOXJ3 FPGS FUCA1 FYRD1 GALNT11 GAPDH GDAP2 GEMIN8 GGCT GGCX GINS3 GLB1 GNAS GNG2 GNL3 GNPAT GNPDA1 GNPNAT1 GOLGA2 GOLGA4 GPC6 GPM6B GREB1 GRIK2 GRIPAP1 GRSF1 GRTP1 GSPT1 GUK1 HAGH HAPSTR1 HAUS1 HDAC8 HDDC2 HDIP1 HDLBP HEATR1 HELQ HERPUD2 HIBCH HMBOX1 HMGN1 HMGXB4 HMOX2 HNRNPA2B1 HNRNPD HNRNPH1 HOOK3 HSCB HSD17B12 HSPD1 IAH1 IDH3B IDI1 IFT38 IFT46 IFT57 IFT88 IFTAP IKBIP ILRUN IMMP1L IMMP2L ING3 INPP1 INSIG2 INTS6 INTS9 IP6K2 IPO11 ITFG1 ITGB3BP JARID2 JAZF1 KANSL2 KAT6A KDM4A KIF13B KLHL18 KLHL7 KTN1 KYAT3 LAMTOR4 LARP1 LARP4 LARP7 LCOR LDHA LGMN LIAS LIMA1 LIN52 LINGO2 LIPG LMBR1 LMO4 LRAT LRCH3 LRR1 LRRC28 LRRFIP1 LRRFIP2 LSM5 LSR LTA4H LUC7L3 MACO1 MACROH2A2 MAGOHB MAP3K20 MAPDA MAPK8 MAPKAP1 MARCHF5 MARCHF7 MARK3 MAT2A MAT2B MBD4 MBD5 MBIP MCAT MCMBP MCUB MDH2 MEF2A MEMO1 METTL17 METTL21A METTL26 MFF MGMT MGRN1 MIA2 MIA3 MKLN1 MLX MOK MORF4L1 MORF4L2 MOSPD1 MRPL18 MRPL2 MRPL33 MRPL35 MRPL36 MRPL51 MRPS18C MRPS33 MRPS6 MRRF MRTFA MSI2 MSL3 MSRA MTA3 MTMR2 MTNAP1 MTRR MYL6 MYNN N4BP2L2 NAA38 NABP1 NAF1 NAP1L4 NARS2 NASP NBPF1 NCOA1 NCOA6 NDEL1 NDUFAF5 NDUFAF6 NDUFC1 NDUFS4 NDUFV3 NET1 NFYC NGRN NKIRAS1 NME7 NOC3L NOP16 NPC1 NR2C1 NREP NSG1 NSMCE2 NSMCE4A NT5C3A NUCB2 NUMB NUP42 NUP62 NXT2 ODF2L OPA1 ORMDL1 OSBPL8 OSBPL9 PABIR3 PABPN1 PACRGL PAFAH1B1 PAIP1 PALLD PALM2AKAP2 PANX1 PAPSS1 PAQR5 PARK7 PARL PARVA PCBP2 PCGF3 PCGF5 PCID2 PCMT1 PCMTD1 PCOLCE2 PDCD6 PDE7B PDLIM1 PDLIM3 PDPN PDSS2 PEDS1 PEDS1-UBE2V1 PEX11A PEX14 PEX2 PFKP PHB1 PHEX PHF14 PHF20 PHTF1 PICALM PIGF PIGU PIP4K2A PITHD1 PITPNB PITPNC1 PLEK2 PLEKHG1 PLGRKT PLPBP PLS1 PLXNC1 POLB POLR1D POLR2E POLR2J2 POLR2J3 POP5 PPCS PPHLN1 PPIE PPIG PPIL1 PPIL3 PPIP5K2 PPP1R12A PPP1R7 PPP2R1B PPP2R3C PPP2R5C PPP3CA PQBP1 PRELID2 PREP PREPL PRKAR1A PRKD1 PRMT1 PRXL2A PSD3 PSME3IP1 PSMG3 PTK2 PTPMT1 PTPRG PTPRK PTRH2 PXK QTMAN R3HDM1 RAB20 RAB27A RABEP1 RABGEF1 RABGGTB RACGAP1 RAD1 RAD18 RALGDS RALY RARS2 RBIS RBKS RBM39 RBM4 RBMXL1 RBP1 RBPJ RCOR3 RFESD RHOT1 RINT1 RIOX2 RIPK2 RLIG1 RMND1 RMP64 RND3 RNF14 RNF146 RNF168 RNF216 RNF220 RNFT1 RNPS1 RORA RPA1 RPAIN RPAP3 RPE RPL15 RPL17 RPL22 RPL34 RPN2 RPP14 RPS24 RPS27A RPS6KC1 RRAS2 RSRC2 RSU1 RTN4IP1 RUFY1 RWDD1 SAE1 SAP30BP SCAF11 SCAI SCFD1 SDF2 SDHA SEC22C SEC23IP SECISBP2 SEPTIN10 SERGEF SESN1 SESTD1 SETD6 SETDB2 SF1 SFR1 SFXN5 SGK1 SHISA5 SHLD1 SHOC2 SHTN1 SIGIRR SIL1 SIPA1L1 SKA2 SLC10A7 SLC12A8 SLC19A2 SLC20A2 SLC25A12 SLC25A14 SLC25A26 SLC28A3 SLC35A2 SLC35D1 SLC35G2 SLC38A6 SLC39A4 SLC3A1 SLC6A6 SLC7A8 SMAD2 SMAD5 SMARCB1 SMIM19 SMN2 SMYD3 SNAPC2 SNRPC SNRPN SNU13 SNX14 SOCS4 SOD2 SPATA7 SPPL2A SPTLC1 SREK1 SRSF7 SS18 SSBP1 ST7 STAMBP STAU1 STAU2 STK24 STK38 STRADA STRBP STT3A STX2 STX8 SUPT20H SUPT3H SWT1 SYVN1 TAB3 TAF9 TANC1 TAOK3 TATDN1 TBC1D15 TBC1D22A TBC1D23 TBC1D7 TBCE TCAIM TCP11L2 TCTN1 TERF1 TEX30 TFG THAP4 THAP5 THAP8 THBS4 THOC2 THUMPD3 THYN1 TIMM17B TIMM8B TJP1 TLCD4 TLCD4-RWDD3 TM2D1 TMBIM1 TMEM106C TMEM116 TMEM126B TMEM170A TMEM179B TMEM205 TMEM218 TMEM230 TMEM254 TMEM260 TMEM59 TMEM87A TMEM9 TOM1L1 TOR1AIP2 TOX2 TPI1 TPK1 TPM1 TPRG1 TRAF3IP2 TRAM2 TRAPPC13 TRAPPC6A TRIM13 TRIP12 TRMT13 TRMT2B TRPC4AP TSC22D1 TSPAN12 TTC17 TTC32 TUBD1 TUSC3 TXN2 U2AF1 U2AF1L4 UACA UBA5 UBAP2 UBE2D3 UBE2E1 UBE2E2 UBE2N UBE2V1 UBE3B UBXN11 UBXN8 UGGT2 UGP2 UHRF2 ULK4 UMAD1 UNC5C UNK UQCC5 USP13 USP15 USP3 USP33 USP34 USP45 USP50 USP53 USP8 USPL1 VLDLR VMA12 VPS26C VPS29 VPS35L VPS41 VTI1A VWA8 WAC WARS1 WDR20 WDR41 WDR45B WDR70 WDR89 WDSUB1 WTAP XRCC4 XRCC5 XRCC6 YIF1A YIPF1 YPEL5 YTHDF2 YWHAE YY1AP1 ZBTB35 ZC3H11A ZCCHC10 ZDHHC4 ZFP1 ZFR ZFYVE21 ZHX1 ZMAT5 ZMYM2 ZMYND11 ZMYND8 ZNF107 ZNF138 ZNF140 ZNF146 ZNF160 ZNF195 ZNF207 ZNF302 ZNF410 ZNF415 ZNF420 ZNF451 ZNF490 ZNF506 ZNF529 ZNF544 ZNF559 ZNF561 ZNF569 ZNF595 ZNF610 ZNF654 ZNF655 ZNF677 ZNF684 ZNF721 ZNF814 ZNF83 ZNF846 ZNF883 ZNHIT3 ZWILCH ZZZ3

Column: 41597_2024_3715_MOESM6_ESM.xlsx-supplementary_table4-gene
Genes (231): AASS ABCA1 ABCB8 ABCB9 ABTB1 ACOX1 ACSL1 ACSS3 ADCY5 ADGRG1 ADGRV1 AGPAT4 AKR1B1 ALAD ALDH6A1 ANKRD22 ANKRD44 APBA1 APOC1 APPL2 ARHGAP29 ARHGAP6 ARSK ASTN2 AURKA BASP1 BMAL1 BMPR1B BRCA2 BTBD3 C1S C2CD2 C5orf34 CABLES1 CAPN12 CAPN3 CBL CBX2 CDC14B CDC6 CDH3 CELF2 CELSR1 CENPI CENPL CHGA CHRNA7 CKAP2L COL23A1 COL6A2 CORO2A CREG1 CRHBP CRISPLD2 CRTAC1 CTBS CTNNA2 CTSC CYB5A DAAM1 DAG1 DCLK2 DNAH2 DOCK2 DPF3 DTWD1 EAF1 EDEM1 ERRFI1 ESCO2 ESR1 FAM117B FAM169A FBXO32 FEZ1 FGF12 FIGNL1 FN1 FRMD5 FZD3 GALNT6 GAS7 GINS4 GJC1 GK5 GLUL GMNN GPR153 GRAMD1A GREM1 GRIP1 GSTM3 H2AC6 HGF HIP1R HOMER1 HPS3 HTR7 HUNK IGFLR1 IGSF9 INCENP ITGB5 ITPRID2 IVNS1ABP KALRN KCNH3 KCTD6 KIF13A KIF1A KLF7 LACC1 LGALS1 LMO4 LPGAT1 LTBP1 LTBP2 MAP2K6 MAP7 MAPK4 MAST4 MDK MEGF10 MELK MERTK MEST MFAP3L MFGE8 MFSD6 MGST1 MIDEAS MMD MOCOS MPP1 MT3 MUC12 MYLIP MYLK MYO1D MYO7B NACC2 NAV3 NCS1 NEK6 NPAS2 NPC1 NT5DC2 NTN4 OBI1 OCA2 OSBPL10 PARD6A PCSK6 PEG10 PEMT PGM5 PHACTR1 PHEX PIM1 PLK1 PLXDC2 PMEL PNRC1 POGK PPM1L PPP1R12B PRR15 PTK2B PTPRT PXDN RAB11FIP3 RASL11B RGS10 RGS7 RHEBL1 RPS6KA6 RYR2 SCMH1 SCUBE1 SDC3 SDK2 SEMA3A SERINC2 SERINC5 SGO2 SKP2 SLC28A3 SLC44A5 SLC4A8 SLC6A6 SLC7A11 SMC6 SMOC2 SORCS2 SP110 SPATS2 SSX2IP ST3GAL1 ST8SIA1 STON2 STXBP5L SUSD4 TAF5 TAFA5 TDP1 TIMMDC1 TMCC2 TMEM108 TNC TNNT1 TP53INP1 TRPC3 TSC22D2 TSPAN5 TSPAN7 TTC38 TUBB3 TVP23A UBL7 UNC5D USP13 VCAN WDR31 WDR62 WNT5A YPEL3 ZNF281 ZNF331 ZNF649 ZNF704 ZNF738
